Paper: PMC8988166 (part 2 of 2)
Source: Rummagene, which extracts columns of genes from supplementary tables. Genes are given as human symbols even where the study used another organism, and not in the table's order.

Column: EMMM-14-e14841-s003.xlsx-DMS-53_ctl_vs_siASCL1_ctl-hgnc_symbol
Caption: Source Data for Table 2  Click here for additional data file
Genes (1622): PRICKLE2, MBNL3, OR51E2, UBE2C, ZMIZ2, DUSP16, ANO6, FAM111B, KLHL24, PAQR8, SOS2, PDLIM1, SOX2, TMEM63A, POLD3, PLD6, ASNS, CDKN1B, LAPTM4A, SCN3A, CHN2, TG, CCNB2, MFHAS1, POU2AF2, ID3, PDE2A, RORA, KRTAP5-1, GSDME, TBPL1, TM7SF3, PIM1, OXCT2, GLRX2, HDAC9, E2F7, CEP15, PPIC, XKR4, NEK6, MYL12B, SEC63, GAREM1, MANSC1, FANCA, SMN2, PSMG1, SYNJ2, TEX2, AP1S2, RYK, ZWILCH, C4orf50, CCDC85B, KLF13, HSD17B6, ARB2A, REST, RMC1, FOSL2, MED21, SLC52A3, RNF103, KLK15, RASSF3, IFITM3, MPP1, NUF2, XPO1, FGFR1, HMSD, GATA2, RAB1B, PPIL3, NUP37, MAK16, MARVELD3, WDR62, PELI1, P4HA1, PCSK9, ID1, ATF5, HELLS, CENPA, RCAN1, MMP26, UBE2B, ZBTB7C, SARAF, RAB27A, CEP57, SMC4, SKAP1, FEN1, FADS2, WDFY4, IGF1, RAB3B, S100A10, PTGER4, CLIC4, DEPDC1, STXBP5, TYW5, MARCHF3, PTTG1IP, DCAF4, EIF5, FOXN2, TRIR, JAG1, TRPV3, PHF10, NECTIN1, TICRR, MALT1, PDK3, RAD23B, KCND3, SATB2, MAP4K5, GFRA3, RASGEF1B, CALM2, FKBP9, ANXA2, AXIN1, BRI3BP, ZMIZ1, PXDC1, LRRC8A, USP37, SLC15A3, LSR, MYBL2, MCM10, RAB10, CACNA1F, HECA, SLC4A11, ACYP2, MELK, SNX24, PHF8, TUBB6, KIF20B, TMEM106B, HNRNPF, PCGF3, FKBP2, ASPH, CABP4, WEE1, PRSS27, SOX11, TRAPPC3, SHANK2, GUCY1B1, CNTN4, PTPRM, CAVIN2, PDIA5, DTYMK, NKAIN2, RIPOR3, GMNN, REEP3, RMI2, ZBED5, RUMY4, ESCO2, YEATS4, GFI1, TMEM106C, CRY1, ALPL, PRPS1, MGST1, ZNF714, PRR11, RECQL4, ENAH, COL3A1, TFF3, CKS1B, GDF15, ESPN, PSPC1, NLRC5, SACM1L, GGH, RPS20, TMEM154, CDC25A, DSE, MCM3, MYH15, RGS3, COX5B, GBP2, DDX11, GSTT2B, CCNJ, DNMBP, FSCN1, LRR1, EPHB2, BARHL2, TUG1, SMC1B, NREP, TRPM8, RIC8B, CPLX2, GLCCI1, UHRF2, SPCS3, TMEM123, KIF5B, CDCA8, GRAP, COTL1, GJB1, FUT3, ASPM, GUCY1A2, UBE2A, GTF2E2, STRIP2, SKA3, IQGAP3, AZIN1, PID1, ZBTB33, SPECC1, KDELR2, SAPCD2, TMEM80, ESYT3, P2RX4, VAV3, ZMPSTE24, SH3GLB1, NOTCH3, SLC6A3, PLA2G4F, PWWP2A, LRRC40, SDC1, FAM149A, RBP7, SRRM4, ASTN2, SLC38A1, PHF5A, ZNF569, NETO2, NAE1, SLC12A7, LRRC75A, NARF, FAM163A, PHACTR3, AMD1, PLA2G4A, HASPIN, NEK3, NR0B2, TEAD2, GJC1, SMOC1, IQCN, ZNF331, SNX5, SCEL, TMED5, PYROXD1, PHIP, PIGN, ATAD2, CNOT8, ZNF519, NFYB, DDRGK1, CHRNA9, DNAJC1, PSAT1, CKAP2L, PIWIL1, BTAF1, PLPP2, B3GALT6, KIAA0930, GRHL1, ERO1B, PLK4, THBS2, ANKRD10, TMC5, PLAAT3, ACSS3, PDIK1L, LDHA, SAMD4A, SLC16A1, PIP4K2A, MTCL1, MYBL1, NEDD1, OSBPL8, NUDT1, MOB1A, JMJD1C, TMTC3, CSRNP3, BDNF, SORBS1, KATNA1, TLNRD1, TRA2B, TULP4, DNAJC10, CPSF6, LSM5, KCNK1, PUS7L, SP5, RAI14, RIMKLB, DRP2, SNRPF, FOXB1, BUB1B, GABRR2, NSMCE4A, FAAH, PLXNA4, ADA2, HK2, POLE4, SLC35D1, NES, KANSL2, PLEKHH2, ID4, PPM1G, LCN15, CHAF1A, CD9, ANKS1A, KIF22, DLL3, BRIX1, ZNF107, SLCO5A1, HMGXB4, CSE1L, TCHH, ELMO1, TUBA1B, FRMD5, ACTL10, HMGB1, PENK, CDC27, SRSF3, CDR2, ZNF43, HAUS3, VWA5A, ATP6V1C2, CLPX, TGFA, IGFN1, RECQL, DNA2, GSDMA, MMP15, STC1, FGF18, KIAA1958, RBL1, CYB5R4, TPBG, ASF1B, KLHL41, POC1A, LRRN1, LEF1, CACNA2D3, BLOC1S6, CEMIP2, PRDM1, RESF1, RNF19A, MEX3D, MYB, SCML1, TFDP1, ZNF510, DNAL4, TUBA1C, INA, RIN2, HYCC1, HERC5, CD59, USP1, FAM89A, DHRS2, ZNF93, NFKBID, CAVIN3, TNFRSF12A, ZBTB14, RINL, KRT15, GAL, DCBLD1, RNF38, CDC23, MAN2A1, SLFN13, SMIM31, SP4, UNC93B1, SUCO, CIT, STMN1, EXPH5, ARK2C, PLEKHD1, TBX10, EHF, DLGAP5, KLK1, MZT2A, KLF9, TRPS1, ZNF431, ANAPC11, UBE2S, NPTXR, ANP32B, RASGRF2, MEIOC, CDC7, CENPE, BET1, CENPK, MID1, TEX15, LIG1, INHBA, ABLIM2, PGBD2, RFC5, CAMK2N1, ITGA6, PROM1, PPP1R15A, KLHL35, EXT1, TPX2, MTURN, CEP55, NUP155, ARL4C, SERPINI1, SUV39H2, PTN, GPSM2, LRP12, SMS, HPSE, DUSP8, RCCD1, HSPB1, COL4A2, HEXIM1, SFXN3, CALML3, TENT4B, TRPA1, OIP5, PIK3CA, FBXL5, SLC6A13, ATF3, PCP4, ELF4, DDIAS, LSM4, LRATD2, SV2B, ASAP2, KCNK6, TGIF1, NOTCH2, MACC1, TSPAN5, DCLRE1B, RRM1, PITPNM2, TMEM47, NTAN1, ANXA3, SNRPG, HNRNPA0, SLC7A11, BUB1, ZNF195, RWDD4, LRRCC1, CLGN, THSD4, PADI2, IGFL1, CHKA, C1GALT1C1, IFT140, GINS1, F11R, NCAPG, CTNNB1, ZNF644, TMEM51, BAZ1A, SERTAD4, CADM4, GTSE1, OPRD1, AIDA, PANX1, PIF1, SHISAL1, KNTC1, GPR6, CCND2, CEP135, C6orf120, KIF18B, LRRN4, PNPLA7, FBXO45, NUP58, SELENOW, MIS18BP1, PPP2R2B, FEM1C, SDC2, LRP3, FANCD2, TMEM243, MGME1, SMIM13, UBA2, BACH2, ZNF678, ABCD3, KCNQ5, CRLF1, DMPK, SESN3, GALR2, TTC9, CHTF18, PLEKHG1, DISC1, BTG1, CENPU, TPM1, FAM135A, CHL1, SYNE2, DCLK2, CENPI, LTF, RBAK, JUN, GDA, CSNK1A1, NOS3, MSH2, HLTF, PDZD4, H1-0, CENPW, PAWR, CBLN2, RTRAF, OTUD1, ARHGAP11A, DCBLD2, MYOF, ZBTB1, ENTPD8, PITX2, OARD1, DBF4, SHCBP1, FLT3, ZNF738, PMAIP1, TREM1, LAMC2, RBBP8, AURKA, TENT4A, ZNF695, ARPP19, VCPKMT, MRE11, TMEM200B, PEPD, SLC25A48, KIF26B, CUTC, TERT, CLNK, CREG1, ATP10B, CBFA2T3, IDH2, SHMT1, RNF227, TEX101, ENTREP1, HMGB2, DYRK4, CBX1, DIAPH3, GRIN2C, TRAM1, ARL6IP1, PGM5, MDM4, CDCA3, HS3ST2, GALNT7, HLA-F, CDC45, MCM6, FGFRL1, GABRA1, ANP32E, ING3, ATP6V0A4, B4GALNT3, CPAP, DNAH14, SOAT2, GJA1, NABP1, ACAP2, BTG2, TMEM170B, IL17C, VPS26C, DMBX1, COL4A1, CENPF, MRPL48, PAIP1, CENPN, MSI2, PCGF5, CAPN2, DTWD1, NDUFAF5, RAD9B, TCIM, POLE2, SLC45A3, MPZL2, RAB30, FN3KRP, ERFE, CALCB, KIF15, OLAH, SOCS2, GFOD1, GLMN, TWF1, ICA1, CDK1, MRGPRE, CDCA2, PARVG, SNAI1, CMPK1, CAPN8, EPHA2, BMP6, GAS2L3, CABLES1, AHNAK, MBLAC2, SLC2A12, MOB4, KLF6, KIF2C, TBC1D5, ITPKA, DENND4A, LHFPL6, SOX4, CBFB, NCAPG2, SEC61G, SUZ12, SKA1, KDM2B, ZNF706, AOC3, ANTXR2, VWA2, RALB, SIAH1, NUDT21, NEK2, RFLNB, RUNX1, PCNA, PHLPP1, TLE1, WWC2, GADD45A, EXO1, NUSAP1, CDKN2C, ZNF732, WDHD1, ELAVL3, FAM178B, TONSL, BRCA2, B3GNT2, UBE2J1, FHOD3, LAT2, TUBB2B, TP73, SERPINH1, RND3, LYST, MRPL32, TET3, SPIN1, DCLRE1C, GTF2H3, SNRPE, TNFRSF18, CEP43, BEGAIN, GCA, SVIP, CEP76, FAM107B, TRIP13, NPTX1, SKIL, TMEM204, MKI67, RHEB, CCNA2, TSHZ1, EFHD1, PDE11A, PURB, ATP7B, CPED1, SEPTIN10, KCND2, TMEM97, SULF1, CCNE2, STK32C, CENPL, HAUS6, SETD7, DEAF1, RAB11A, G3BP2, ATG16L2, PRKRA, SAT1, LETM2, ITGA4, SLC38A11, CLDN1, PLAG1, YWHAQ, ZBTB7B, FGFR3, MPHOSPH9, UBE2D1, ARL5A, TMEM64, AVIL, MNAT1, PRIM1, ZNF286A, TYMS, YAF2, LRRC58, USP31, FBXO5, KBTBD2, AASDHPPT, ITPRID1, ONECUT2, SYCP1, TMEM125, JPH1, TESK2, HACD3, WASHC3, STARD4, TRPV4, NEK7, PTCHD4, ORC1, HTRA1, KRT40, DEPDC1B, SNTB1, SEPHS1, EIF2AK3, PPP1R14C, SPTA1, CHEK2, SCD5, ZWINT, LIN7A, PERP, SULT2B1, NDUFV2, KATNBL1, ARHGEF10, PLEKHA8, SC5D, CD46, PPP1R14B, WLS, HDIP1, E2F1, RAD51AP1, SLC25A25, MCM7, FST, CHST7, GALNT18, MCTP1, DYNLT3, APOBEC3B, MIGA2, CIP2A, MAPK6, ANKRD12, SERPINB8, DYRK1A, OSBPL5, SACS, BIRC5, SEMA6A, E2F8, RUMY2, CERK, NBL1, HNRNPAB, PON2, MYL12A, ATG9B, TPH1, KCNJ11, THEM5, RAD51, HP1BP3, HJURP, MAL2, POLA2, KIF20A, RMI1, CDK2, LARGE2, MSH4, PALD1, PKHD1L1, CARHSP1, MAB21L4, FZD10, TTC19, INTS6L, GRAP2, PAN3, HMGN2, SMC5, NUDT8, MND1, PANK2, SLC4A7, ASF1A, MGST3, ALDH1A1, KDR, DTX1, XIAP, WDR27, FERRY3, RAB20, PTGS2, TNIK, SPC24, HMG20B, TRIM29, ORC6, SEMA3A, GNAI2, TMEM237, NRGN, TRAIP, CCDC126, EIF1AX, UGCG, CCNYL1, SDR16C5, ALYREF, TNFAIP3, STRA6, NCAPH, CDKN1A, STEAP1B, PTPN14, HES6, DNMT1, CCDC90B, UBA5, EMC9, FIGNL1, SEMA3C, HAUS8, ABHD2, VSNL1, FAM13A, GINS3, H2AZ2, FAM171A2, SREK1, UBE2T, POFUT4, SINHCAF, INHBB, BAIAP3, PBK, ASAH2B, AUNIP, ALG6, FOSB, CELSR1, GRP, RAD18, GAB3, HMMR, PBX3, CDK17, CKS2, ZYG11A, FAM91A1, MPZ, PPP1CB, TNNC2, FAXDC2, POLA1, PCLAF, DSCC1, SSTR1, AGPAT3, LAMA1, RBBP4, CAMK2B, RFC3, TMEM160, ARL6IP6, SACK1D, CRACD, DCK, HSBP1, KCNH2, CDC6, BARX1, NELL1, SMC2, GALNT3, TPM4, SMC6, HIP1, ENTPD2, YWHAG, ERVMER34-1, GLYATL3, XRCC2, MT3, MTFR2, CDCA5, FIRRM, RASSF8, POLE, SUMO2, SSX2IP, SEPSECS, CNTFR, SPSB1, NOTCH1, DTL, SNCB, MYCL, CREB5, TNFRSF1A, ENPP3, FAM76B, HAUS1, CHEK1, TNC, MBNL1, TUBB2A, ARHGAP29, CR2, CRISPLD2, PHLDA1, SYPL1, PRRG4, OCIAD2, AKR7A2, LMO7, ZGRF1, HIP1R, CCDC112, CGAS, BTBD1, ANLN, GUCY1A1, OR51G2, CACHD1, CDKN2B, NUDT14, EGR4, NRN1, NR0B1, KBTBD11, LAMP3, ARMH4, LPGAT1, AURKB, CDKN3, DDT, SMPD3, GPC2, RAD54L, HAT1, ZNF92, RACGAP1, H2AZ1, GOLT1B, TP53BP2, ZNF511, AGAP1, CEP192, RFC2, MCM2, MMS22L, MYH14, CCNB1, MVB12B, B3GNT5, PTHLH, TOP1, NKD1, INPP4B, SLC38A2, AP1S3, NAB2, IPO11, POT1, CALCA, BRINP2, SH3YL1, SLC8A3, PDAP1, CNIH1, GALNT2, MCFD2, SLFN11, FBP1, SFPQ, HES1, ALDH1A3, MORC4, RBM4, KITLG, GPR19, TPST2, MTMR6, NUAK1, MASTL, LDLR, ATG4B, ZBTB38, UBE2E3, CDKN1C, SKP2, DDX20, GRM8, UACA, SIRAL1, DLL1, TCF4, SRP9, MAP3K20, DCAF15, ADISSP, ZC2HC1A, GSTA2, TRIT1, KCNMA1, FAM222B, RTKN2, RASSF6, LAMA4, NEMP1, ARL5B, TMED7, MEX3C, SMOC2, PARPBP, SCN7A, G2E3, RPA2, TACC3, MT2A, ADAMTS17, P2RX2, GPR152, HES4, RPA3, CEBPG, NANOS1, TMEM258, KIF4A, MCM8, SACK1F, EIF4A2, PCSK6, BLM, CNTNAP2, DECR1, LUC7L2, B3GALT2, NEIL3, ISL2, NDUFB11, DCAF17, PAK2, THSD7A, NOTUM, MCM4, DNAJB11, DESI2, ADM, SLC20A1, ZNF367, BUB3, GPR37L1, CCDC150, ERCC6L, LGALS3, SRGAP1, SLC25A24, SH3KBP1, LONRF3, PDIA4, ZNF598, XXYLT1, ZACN, ACBD7, RHNO1, INCENP, IER3IP1, TBC1D1, ZNF799, CHAF1B, DAAM1, CXCL8, MIS18A, DPY19L1, ZCRB1, RIPK2, PTTG1, PRLHR, MAFA, AOPEP, TGFB3, ZMAT4, TBC1D4, PAFAH1B3, FGD6, NDUFC2, SNX11, FAM133B, DEK, CDH2, RFC4, FANCI, SIPA1L2, ARL8B, BCAT2, WNT16, SMAD1, DSP, TCF3, ACVR2B, IDI1, ANKRD13A, EGR1, MAD2L1, PIGU, CDC25C, CCSAP, ASCL1, REPIN1, PROX1, LARP1B, NFIB, TRIB2, BRCA1, SPOCK2, ACOT7, REXO5, NT5C3A, HMGN1, DNAH17, ARHGEF39, FABP5, FLNA, KIF11, ZNF121, RANBP1, METTL5, SHISA2, TIMP2, VRK1, LHX5, RGL1, ACAT2, MAF1, SMYD2, F8, IGFBP5, SLC67A2, SLC11A2, SLC12A2, ANKRD22, STK32B, LMX1B, KAZALD1, SGO2, SLC25A30, GMDS, ST14, PARP2, CHST1, GPT2, LBH, KLHL7, TRIM59, ZNF165, PGM3, KHDRBS3, FAT3, GEN1, SP8, SPDEF, LIN9, PEX26, H2AJ, NFYA, DCAF4L1, LIMA1, SKI, IKBKB, CRLS1, HYLS1, PKMYT1, SPRYD4, PSMC3IP, ALDH7A1, TXNDC12, PHYHIP, ARL4A, SLC38A8, GAD1, PTF1A, LZIC, BMI1, ELMOD2, PYCR2, SYTL2, FBLN7, ATP5PF, VASH2, MAP7, TNFRSF10B, BCHE, PTPRU, EFNA4, ZDHHC20, CLK4, CLSPN, CARD19, MDGA1, TK1, ID2, DONSON, TEC, CYCS, GPRIN1, CHML, E2F2, SOCS3, RDH10, LZTS3, SLC39A6, LOXL2, RABEP1, SLC25A40, MPZL3, FANCB, RAD1, ATP2C2, CSRP2, CENPM, TOPBP1, HNRNPH3, ITGB3BP, C1QL1, RNF186, EYA2, HPCAL4, FOXM1, ADCY5, ICOSLG, KIF14, TMEM70, SLC17A5, KPNA2, BRIP1, TNFRSF19, ISG20, XKRX, STK26, KCNF1, ZNF829, TLE4, MRPL42, BARD1, GAS6, KLK12, SEH1L, FSTL5, ECT2, SGO1, SLC25A34, RAB17, CXCL1, PRELID2, RAPGEF5, BTG3, LEMD3, MEX3A, SASS6, COP1, PTGES2, NDC1, ARPC5, YBX2, AUP1, PLAU, RNF144A, BTBD6, TOP2A, MRPL4, AKTIP, MTBP, PHF6, EZH2, LSM3, ZNF850, NFIL3, IMPA2, ZNF292, CYB5A, TFDP2, OTUD3, TTC39C, SLC38A4, STIL, CDT1, CCNF, RUMY1, SPAG5, NSD2, MEX3B, SLBP, EXOSC8, NIBAN1, STAMBP, NPHS1, ATAD5, GRK2, EEPD1, SLF1, PTBP3, CORO1A, EFR3B, KIF23, DERA, NUDT4, UBE2I, MOXD1, TMEM62, RPL39L, EPCAM, MFSD2A, HOMER3, ZNF71, PRC1, DUSP6, TMSB10, ANXA13, C2orf69, BCL7A, CALB1, ZNF257, SAXO5, L3MBTL3, ZNF703, PIMREG, STK17B, CKAP2, CBX5, ARPC4, AGPAT5, PRKAA2, SPC25, SPRED2, TXLNG, PLEKHA1, TSPAN11, RASD1, UBTD1, HOXD9, AKR7A3, RUNX3, NUDT15, LYSMD3, SLC6A18, CCDC14, GINS2, KIAA1191, IL17RB, ETF1, EME1, GPCPD1, POLQ, TTK, C9orf40, PPP2CA, CEP295, LMNB1, TNFAIP8, SERTAD1, DUSP10, MMP10, SH3GL2, ARAP2, PLEKHA2, TEDC1, STX12, ATP1B3, NRCAM, RAB5B, MAP7D2, RBMX, NEURL1B, TSEN15, NCAPH2, MAPK4, SLCO3A1, SLC30A3, CDKAL1, GNG5, MZT1, KIF18A, PXYLP1, MYO5C, TDRD12, SH3BP4, PDE7A, BNIP2, HOMER1, GLO1, METRNL, GPR180, PSIP1, LIN54, NACC2, UBE2W, WDR76, SHB, EFCAB11, FUCA2, MCMBP, BROX, LAMB4, RNF187, RTTN, C3orf70, SLF2, TMEM256, HPCAL1, DHFR, INSIG1, DNAJC9, ANKRD52, NAV2, TCF7L2, PAPPA2, RNASEH2A, SPNS2, AKAP12, SCNN1A, GPN3, KNSTRN, KCNG3, LGR5, GPRC5B, EMP2, KNL1, RAC3, SIPA1L1, NDRG1, SGIP1, UBTD2, TMSB15A, CREB1, SKA2, C6orf141, PPP1R2, DR1, TROAP, FAM32A, GULP1, KDM7A, FHDC1, PREP, DPYSL5, FOXI3, TPD52, GJB2, RALY, FAM43A, KREMEN1, DPYSL3, EIF4E3, FAM111A, SEMA6B, DNMT3B, KCNN2, CSTF3, SIX1, TMEM61, ENTPD1, HDGFL2, TRIM36, PAFAH1B1, CENPH, TWSG1, NOPCHAP1, CCDC18, ATXN7L1, KCNH8, RAD17, CTSV, ERI1, TRIM2, GPR50, ENTPD5, MTHFD2, NAXE, PGAP1, FBXO48, SANBR, ZNF451, CEMIP, PFKP, INPP5J, ASAH1, ETV4, BAALC, RRM2, RASAL1, NDC80, TMPO, TMEM71, FZD6, THUMPD1, SMCHD1, FBXO32, MNS1

Column: EMMM-14-e14841-s003.xlsx-DMS-53_ctl_vs_siNEUROD1_ctl-id
Caption: Source Data for Table 2  Click here for additional data file
Genes (442): MARVELD1, FAM167A, OPN1SW, FAM13A, TINAGL1, MYCBP, KDM7A, FRY, ASS1, MEGF11, NETO1, DUSP1, ATF3, NF2, B4GALT6, TMTC1, SLC7A2, TECPR1, DSEL, PLCG2, EVX1, IPO8, ATP6V0A4, CCNJL, PRMT6, BCR, CALM3, ADCY3, AQP3, CDKN2C, ZMAT4, LITAF, ZACN, RASD1, HGFAC, VAV2, UBALD2, MTCH2, BLK, DIDO1, CALY, GABBR2, DAPK2, PIF1, RRBP1, OTOGL, GPR3, RGS4, CEND1, ADSS2, IL4R, CAMK2B, ADGRG2, TMEM179, SPAG4, SCUBE3, DMPK, SH2D6, EYA2, LOC400499, C19orf25, SLC38A4, RNF186, COL6A3, JUNB, ENPP3, KLF13, ETS1, PGAP6, GSDME, TNR, PCBP4, DOK7, IP6K3, GLB1L3, CADPS, ALG1, CCDC150, PDZRN4, CD99L2, AMOTL2, PFKFB3, ABLIM2, EPHB2, DLG4, BSND, KCNF1, ASGR1, HLA-C, SH3GL2, CPEB4, NAT10, NPTX1, LPXN, ADCY1, HMGB3, NUBP1, NEUROD1, MT3, CHRD, RAB3B, RIMS3, FYTTD1, TROAP, ASCL1, FRZB, SLCO3A1, VCAN, RAPGEF4, ARRDC2, E2F2, CCNA2, DYNC2I1, RUNDC3A, TMEM41B, STC1, LRRC10B, LHFPL3, LRRC20, GPR50, FAXDC2, PAPSS2, ITPK1, KCNK6, NSG2, CMTM8, NMU, RTL6, EPHA4, FOXA2, DNAJB5, AK1, C14orf132, SUSD6, ZNF853, SERPINB5, HEY2, PDGFRL, IGF2BP3, AKR7A2, STUM, RAB37, ADM, GLI2, RHPN1, ANKRD42, ATP2A3, ERLN, FAM43A, ASXL3, LOC124900286, CLK2, TSN, IRX3, STMN3, CERK, BDNF, ITPKA, VGF, ADCYAP1, RIPOR3, RHBDD1, YPEL3, SPTLC1, FAM222A, FAT1, SLC7A14, ADI1, ARHGAP26, KCNK10, SYK, CAMK1D, ANO9, AFAP1L1, CCND1, EFHC1, BHLHA15, DUSP4, COL1A2, AAAS, GLT8D2, ST6GAL2, SYT11, TOX, CCNB1, ATOSB, TPX2, WNT9A, VAV3, GFRA1, CARMIL2, TMEM107, BAMBI, XBP1, CRYBG3, OAZ1, GABRA2, DENND10, KIF19, EHF, BCOR, TBCC, INHBA, TPBG, SNN, CDH7, SLC4A8, SAMHD1, TBCK, MCAM, KLHL14, SNX7, FAM174B, GRP, CALU, TSPAN7, C1orf116, MERTK, TYW1, MANBAL, PFKP, ALDH1A1, OTULINL, NYAP2, FNIP2, CAMK2N1, DCAF15, TRIM11, CFAP65, SPSB1, NDUFA8, PDE1C, REEP1, PCSK1N, SH3RF3, NFATC2IP, KCNE4, TDRP, PHC1, DRC10, VDAC3, NFYC, KIF12, LGR5, USP20, MICAL1, MFSD2A, ABCA4, MARS2, HGF, ABCC8, TRPV3, ABHD2, ANKRD33, CEP19, HEPACAM2, TAGAP, ELAVL4, PDE6B, RPL24, GPR142, TRPM6, PTPRK, SYT4, SCN4A, CLDN18, TSPAN9, GFAP, MARCKSL1, ATOH8, FOXO6, BCAM, SDK2, ELAVL3, RPL26L1, TLE5, SCN7A, PAH, SFTPA2, NPC1L1, RASEF, MAP1LC3B, ATP8A1, NKD1, XXYLT1, CCNA1, NXPH1, EPB41L3, SEC11C, SLC29A1, GSK3B, CIMAP3, ST18, DRD2, KNSTRN, UBC, SLC9A9, NAB1, RGL3, CRIP2, COL3A1, CDKN2D, MKI67, CDC42EP3, TMEM8B, AP1M1, CEP63, PSRC1, HJURP, CAPRIN2, DACT2, CHMP1A, KDR, MLPH, SMIM30, TMEM61, SERINC2, RAPGEF5, SEL1L3, COL16A1, PXYLP1, TNFRSF11B, SEPTIN11, DOK6, MAN1A1, PTTG1, BTG2, SYT13, ANXA13, GSDMA, PACC1, KLK12, ADAMTSL2, FA2H, PEG10, CSNK2A2, ITPRID1, NEK2, CRHR2, PIMREG, CCDC181, ADGRB2, QPCT, TRIM29, FOSB, ENG, ZC3H7A, SFTPD, BDKRB2, RCOR1, SLC71A2, TMEM245, MED21, OR51E2, NELL1, INKA2, ACAP3, SLC39A13, STEAP1B, CACNA1A, TMEM63C, HES6, MTMR7, MLLT1, STC2, SLC6A17, PSENEN, AKR7A3, SCG2, TSPAN1, BAALC, INSM1, KCTD12, PSMB6, PLXND1, KIF20A, GADD45B, TMCC2, S100A6, ENO2, B3GAT1, PARD3, SHISA2, CCDC78, CCDC136, ACSS2, IRF7, NPFFR2, TMEM181, VWA5B2, ENPP2, XIRP2, IFT57, SKA2, TAGLN3, SYNGAP1, FFAR2, CCDC14, SLC15A3, TRIM9, GYS1, COL12A1, TCHH, PRLHR, ETS2, SARDH, EGR1, PDE5A, TJP1, NDRG1, SGCE, JADE3, UGT2B4, S100A10, KCNJ11, ATP8B2, MTSS1, NCAM1, PNMA2, FAR2, BCL2, BMERB1, PAK3, JUND, CNTNAP2, PRXL2A, UBE2C, SRF, AK5, H2AX, LFNG, ARNT, TUBB6, FLRT3, NEURL1, FAIM2, GADD45A, CCSER2, ABR, PTMS, SLC8A3, LHFPL2

Column: EMMM-14-e14841-s003.xlsx-DMS-53_ctl_vs_siNEUROD1_ctl-symbol
Caption: Source Data for Table 2  Click here for additional data file
Genes (441): TNFRSF11B, UBC, LRRC20, FAXDC2, NELL1, KLK12, PLCG2, SRF, CDC42EP3, NEUROD1, ST6GAL2, DRD2, VAV2, EVX1, DUSP1, CDKN2D, PRXL2A, ANXA13, BDNF, PSENEN, ITPKA, ETS1, ENPP3, RPL24, GLB1L3, ALDH1A1, FRY, DOK6, BCR, PEG10, OPN1SW, ERLN, CCNJL, CCDC78, TDRP, AQP3, BLK, E2F2, GADD45B, NPFFR2, NXPH1, RAPGEF5, PFKFB3, SNX7, LHFPL2, CRYBG3, FAM167A, LPXN, HLA-C, CDKN2C, STC1, ARRDC2, ADM, VAV3, FAM174B, FAM222A, FNIP2, SLC38A4, TSPAN7, NF2, MTMR7, LRRC10B, KCNK10, FAT1, CCNB1, RASEF, ADSS2, SERINC2, SCG2, ASCL1, MICAL1, CACNA1A, ADAMTSL2, DCAF15, CCDC181, CPEB4, SFTPA2, ARHGAP26, PAPSS2, DAPK2, NETO1, GFAP, CSNK2A2, SEPTIN11, ABLIM2, PARD3, LITAF, JUND, RAB3B, JUNB, DRC10, COL16A1, PAH, GSDMA, CCNA2, CDH7, CALU, S100A10, RIMS3, GRP, PRMT6, OTOGL, MCAM, PSMB6, SLC8A3, EPHA4, REEP1, INKA2, CCDC136, TAGAP, USP20, MED21, TRIM11, FAM13A, NFATC2IP, DLG4, COL1A2, IP6K3, C19orf25, ADGRB2, ENPP2, ADCY3, CAMK2B, CARMIL2, MEGF11, SLC15A3, NFYC, TPBG, ABHD2, IPO8, ALG1, ATP8A1, TYW1, HJURP, INSM1, SYK, PTPRK, CFAP65, SYT13, GLI2, TMEM63C, KDM7A, CAMK1D, MARS2, ATP6V0A4, CALY, ATOH8, AFAP1L1, VCAN, TBCK, ACSS2, RASD1, GPR142, TMTC1, PGAP6, CALM3, PFKP, KCNF1, TAGLN3, MTSS1, UBALD2, KDR, ADCY1, FFAR2, RHPN1, SFTPD, SHISA2, ITPRID1, CRHR2, ASGR1, TSN, CMTM8, UGT2B4, PRLHR, AP1M1, EYA2, KLF13, GSDME, KCTD12, ASS1, TMEM179, BAMBI, SDK2, RGL3, AMOTL2, BAALC, SH2D6, AK1, COL3A1, DNAJB5, TROAP, SCUBE3, ADCYAP1, MFSD2A, HGFAC, PCBP4, SLC71A2, HMGB3, ATF3, XIRP2, ST18, TRPV3, ASXL3, PSRC1, OTULINL, WNT9A, STEAP1B, DOK7, FOSB, TNR, BHLHA15, RTL6, SH3GL2, BTG2, SNN, ABCC8, CAMK2N1, FRZB, IGF2BP3, XBP1, KLHL14, NCAM1, GFRA1, NDRG1, SLC39A13, NEURL1, TLE5, SPAG4, SMIM30, NDUFA8, MAN1A1, CD99L2, ETS2, NUBP1, SYT4, SH3RF3, COL6A3, PDGFRL, DYNC2I1, NKD1, RHBDD1, BDKRB2, ADI1, MYCBP, PDE1C, PIF1, VDAC3, MARCKSL1, SGCE, GLT8D2, RCOR1, SYNGAP1, GPR3, IRX3, ANO9, EHF, LFNG, UBE2C, PCSK1N, CHRD, RIPOR3, PAK3, MARVELD1, TUBB6, ZACN, STMN3, ZC3H7A, TPX2, CCDC150, ITPK1, CLDN18, SLCO3A1, NEK2, OR51E2, HGF, TSPAN9, PACC1, NMU, TJP1, MLLT1, JADE3, AAAS, SKA2, SLC7A14, ELAVL4, MANBAL, KIF19, HEY2, B3GAT1, CEP19, SAMHD1, TMCC2, SLC29A1, KCNE4, S100A6, SPTLC1, H2AX, ADGRG2, RNF186, DMPK, CERK, STC2, CAPRIN2, MTCH2, BCOR, KCNJ11, TMEM8B, QPCT, LOC400499, BCL2, SUSD6, TRIM9, MAP1LC3B, TBCC, CCNA1, FAM43A, COL12A1, SLC6A17, TMEM181, GABBR2, ELAVL3, NPC1L1, ZNF853, TSPAN1, HES6, BMERB1, PDE6B, DIDO1, FLRT3, MLPH, GYS1, KNSTRN, ATP2A3, EGR1, PTMS, FA2H, AKR7A3, ZMAT4, FOXO6, SEC11C, RAB37, LGR5, PLXND1, SEL1L3, FOXA2, IRF7, KIF12, TECPR1, ACAP3, HEPACAM2, VWA5B2, ANKRD33, IFT57, PDZRN4, ARNT, C14orf132, PNMA2, DUSP4, MT3, MKI67, RUNDC3A, RPL26L1, FAR2, FAIM2, DENND10, SCN4A, SERPINB5, ENG, SLC7A2, NSG2, CLK2, GSK3B, ABCA4, TOX, AK5, FYTTD1, GABRA2, NAB1, CEND1, TMEM41B, RRBP1, NYAP2, TMEM107, PIMREG, C1orf116, B4GALT6, SARDH, PHC1, ANKRD42, EPHB2, OAZ1, SLC9A9, TMEM245, CCND1, SPSB1, CIMAP3, BSND, DACT2, KIF20A, CHMP1A, ENO2, CNTNAP2, AKR7A2, PTTG1, CCSER2, TCHH, DSEL, SLC4A8, GADD45A, GPR50, TRIM29, LHFPL3, ATP8B2, INHBA, IL4R, TINAGL1, SCN7A, SYT11, XXYLT1, CCDC14, CEP63, EFHC1, STUM, PDE5A, RGS4, TRPM6, ATOSB, MERTK, PXYLP1, RAPGEF4, VGF, CADPS, EPB41L3, YPEL3, BCAM, NPTX1, TMEM61, ABR, NAT10, KCNK6, CRIP2

Column: EMMM-14-e14841-s003.xlsx-DMS-53_ctl_vs_siNEUROD1_ctl-hgnc_symbol
Caption: Source Data for Table 2  Click here for additional data file
Genes (440): BSND, MICAL1, SH3GL2, CCDC136, GFRA1, SGCE, RIMS3, EPHB2, GABBR2, TNR, B3GAT1, NDRG1, PRLHR, PDE5A, HES6, PAK3, ADCY1, PACC1, LPXN, SLC9A9, BAMBI, COL1A2, SCUBE3, RAPGEF5, UBE2C, ATP8B2, TAGAP, TMEM181, IPO8, ABLIM2, ATP2A3, NELL1, FFAR2, GLT8D2, TUBB6, SERPINB5, FAM13A, TMEM107, NPFFR2, MARVELD1, CCND1, PCBP4, ACSS2, IRF7, KDR, SUSD6, GABRA2, TNFRSF11B, KIF12, DLG4, CEP63, CAMK2B, RRBP1, DOK6, S100A6, EHF, ITPK1, FLRT3, TSPAN7, PTPRK, SLC15A3, UGT2B4, SERINC2, ARRDC2, MLLT1, ENPP2, BHLHA15, DMPK, DSEL, FAT1, PSRC1, MKI67, CCDC150, KNSTRN, RASEF, ADCYAP1, ITPRID1, MED21, MTCH2, S100A10, SCN4A, CMTM8, RAB3B, KCNF1, MLPH, JUND, TRIM29, UBALD2, PDZRN4, ITPKA, KDM7A, ZC3H7A, STC1, COL12A1, KLF13, ETS1, NYAP2, SEPTIN11, NUBP1, KCNE4, NAT10, ENPP3, TMEM245, SCN7A, SYK, CCNA1, CAPRIN2, OPN1SW, CRHR2, TPX2, TSPAN9, SARDH, TSN, CDH7, DENND10, INSM1, TJP1, ALG1, TPBG, CARMIL2, ETS2, OTULINL, H2AX, GPR142, DYNC2I1, VAV2, SHISA2, FOSB, NKD1, CALY, TINAGL1, KLK12, SEL1L3, GFAP, ATOH8, PSENEN, CDKN2D, FNIP2, ARHGAP26, NEK2, GADD45A, FAIM2, NSG2, OR51E2, MARS2, SLCO3A1, SFTPA2, TLE5, STEAP1B, MCAM, OAZ1, TBCK, BMERB1, LRRC10B, RAPGEF4, GSK3B, VWA5B2, PRXL2A, TMCC2, ATP6V0A4, C14orf132, CRIP2, MTMR7, RAB37, MANBAL, ADCY3, TMEM179, SYT11, MYCBP, HEY2, SLC4A8, HGFAC, QPCT, MT3, AKR7A2, ABCA4, SNX7, ACAP3, ADSS2, RUNDC3A, ABCC8, CDKN2C, ABHD2, FAR2, MARCKSL1, ABR, RIPOR3, RPL26L1, AK5, AFAP1L1, BDNF, SLC71A2, ATF3, LFNG, SEC11C, CIMAP3, MAP1LC3B, CAMK1D, AP1M1, KCNJ11, DCAF15, SAMHD1, SPSB1, PTMS, YPEL3, C19orf25, RPL24, MAN1A1, SNN, ELAVL4, TRIM11, NEURL1, E2F2, CERK, DUSP4, EGR1, JUNB, CFAP65, SCG2, MERTK, FYTTD1, RHPN1, TSPAN1, DIDO1, SMIM30, PDGFRL, CEND1, LHFPL3, PLXND1, GSDME, FOXA2, SLC29A1, ZNF853, VAV3, TRPM6, TMEM63C, LRRC20, DRC10, STUM, NPTX1, SH3RF3, NFATC2IP, CCSER2, BTG2, STC2, INHBA, DNAJB5, IRX3, DUSP1, MFSD2A, NCAM1, KCNK10, CCDC78, NFYC, ENO2, AKR7A3, FRY, ATOSB, TECPR1, BCAM, CCNJL, PIMREG, CCNA2, LITAF, CAMK2N1, VDAC3, ADGRG2, PARD3, TRIM9, SLC7A2, COL6A3, GSDMA, FRZB, SLC7A14, AK1, BCL2, PFKP, TDRP, USP20, ATP8A1, EYA2, PIF1, ADAMTSL2, NETO1, SYNGAP1, KCTD12, BAALC, PEG10, CHMP1A, HMGB3, DACT2, FOXO6, SPAG4, TYW1, COL16A1, REEP1, XBP1, BCOR, OTOGL, ANKRD33, NAB1, RTL6, PTTG1, ANKRD42, BCR, NDUFA8, PFKFB3, SYT4, SLC6A17, EPHA4, TMEM61, B4GALT6, RCOR1, CEP19, LHFPL2, SLC8A3, NF2, ANXA13, WNT9A, CNTNAP2, AMOTL2, KIF20A, VCAN, TMTC1, EVX1, TOX, KCNK6, PXYLP1, XIRP2, FAM222A, HJURP, COL3A1, CALM3, CRYBG3, SLC38A4, EPB41L3, HEPACAM2, DOK7, ZMAT4, NMU, GRP, ALDH1A1, GPR50, CD99L2, SFTPD, CCDC181, GLI2, DRD2, TCHH, GPR3, RHBDD1, RGS4, DAPK2, NPC1L1, FAM174B, NEUROD1, ADI1, ZACN, ELAVL3, CSNK2A2, LGR5, BDKRB2, BLK, FAXDC2, SLC39A13, SDK2, FA2H, ENG, ASS1, TROAP, ASCL1, PCSK1N, TBCC, CLDN18, KIF19, IFT57, PDE1C, SPTLC1, PSMB6, MEGF11, CALU, MTSS1, ADGRB2, IGF2BP3, AQP3, RNF186, AAAS, PGAP6, GADD45B, VGF, FAM43A, PRMT6, TMEM8B, IP6K3, SYT13, SRF, JADE3, ST18, PHC1, EFHC1, ASGR1, ARNT, CPEB4, IL4R, RASD1, ANO9, HLA-C, CDC42EP3, PAH, SH2D6, TRPV3, PNMA2, XXYLT1, C1orf116, PDE6B, HGF, RGL3, CLK2, CADPS, CHRD, NXPH1, ADM, GLB1L3, CACNA1A, GYS1, ST6GAL2, TMEM41B, TAGLN3, SKA2, FAM167A, STMN3, INKA2, CCNB1, UBC, PAPSS2, PLCG2, ERLN, CCDC14, KLHL14, ASXL3
